Source: Rummagene, which extracts columns of genes from supplementary tables. Genes are given as human symbols even where the study used another organism, and not in the table's order.

Genes (18): ACY1, ASNS, CDK4, DSG2, GFPT1, GIPC2, HMGB1, IL3RA, MCCC2, MT1X, PDS5B, PTBP3, PYCR2, SP1, TIGAR, TMCO1, UGDH, UHRF1
Column: ijms-26-02029.nxml-Table_3-Group

Genes (29): AARS1, ACY1, AKR1C3, ASNS, CARS1, CDC123, CDK4, DSG2, ENOPH1, EPRS1, GFPT1, GIPC2, GLUD1, HMGB1, HSD17B4, MCCC2, MT1X, OSBPL1A, PCK2, PDS5B, PTBP3, PYCR2, SHMT1, SP1, TIGAR, TMCO1, UGDH, UHRF1, YME1L1
Column: ijms-26-02029.nxml-Table_3-Protein

Paper: PMC11901134
